Paper: PMC9359530
Gene lists read by software from the paper's tables and supplementary files (Rummagene). Names were converted to human gene symbols, whatever the organism studied; row order is not kept.

Column: pone.0272557.s001.docx-2-Name
Caption: -3p version of these miRNAs were obtained from TargetScan database (https://www.targetscan.org/vert_80/) (S7 Table in **S1 File**)  (DOCX)  Click here for additional data file
Genes (312): AADAT, AASS, ABCB1, ABCC3, ABI3BP, ABTB3, ACKR2, ACOX2, ADAM12, ADD3, ADGRA3, ADGRG2, ADGRG6, ADRA1B, AGPAT2, AIG1, ALCAM, ALDH6A1, ALPK1, ALS2CL, AMOTL1, ANGPTL4, ANKDD1B, APP, AREG, ARHGAP32, ARHGEF10L, ARHGEF26, ARRDC4, ARSH, ARSJ, ASAP2, ASB3, ASS1, ATP2B4, ATP8B1, B3GNT2, BACE2, BCHE, BCO2, BDH2, BDKRB1, BEAN1, BEND5, BICD1, BMPER, C1orf198, CADM2, CAMKK1, CARMIL1, CASS4, CASZ1, CDS1, CELSR1, CFTR, CHST9, CKAP4, CLSTN1, CNR1, COL28A1, COL6A3, CPAMD8, CPQ, CRIM1, CSRP2, CTNNB1, CX3CR1, CYFIP1, CYP46A1, DAAM1, DCLK3, DENND2C, DENND4C, DNAH7, DOCK1, DOCK4, DSCAM, DSCAML1, DUSP7, DYRK2, EFCC1, EFNB2, ENC1, EPHB2, ERN1, ETS2, ETV1, F10, F7, FABP4, FABP7, FAM131B, FAM135A, FANCB, FARP1, FAT2, FGFR4, FHL5, FNDC3B, FNIP2, FOXI1, FOXO3, FRAS1, FUT9, G0S2, GAB1, GATA3, GCG, GIPC2, GLA, GLRB, GLRX, GNAL, GNAQ, GNG10, GNPTAB, GPC5, GPR141, GPR39, GRID1, GSTA4, HAAO, HECTD2, HES4, HIC2, HPGDS, HRH2, HS1BP3, HSD17B4, HTR2B, IGF1R, IGF2BP2, IGSF1, IKZF2, IL17REL, IL1R1, IL7, IQSEC1, IRAG2, ITGA6, ITGA8, ITGAV, ITM2B, JCAD, JPH1, KANK1, KAT2B, KCNJ2, KCNK5, KLF3, LAMA2, LCAT, LRP5, LYZ, MAFB, MAL, MAML2, MAML3, MAOA, MAP4K4, MAPK13, MAT1A, MB21D2, MBOAT2, MCF2L, ME3, MGLL, MGST2, MYOM1, NADK, NCAM1, NEK3, NFE2L2, NGF, NIPAL1, NKD1, NMU, NPR3, NR1D2, NTNG1, OBSCN, OSBPL3, OSGIN1, OTUD7A, P2RY13, P2RY2, PAK1, PARD6G, PCDH1, PCDHA12, PCGF5, PDE5A, PGS1, PHTF1, PIK3IP1, PIP4P2, PKD1, PKIB, PLA2G4A, PLCB4, PLCD1, PLEKHG1, PLPP4, PMP22, PNRC1, PPARG, PPDPF, PPM1H, PRLR, PSEN1, PTCHD1, PTGER4, PTGFRN, PTGS1, PTPN13, PTPRF, PTPRM, PTPRO, PTS, PXYLP1, QPCT, R3HDM1, RASGEF1C, RASSF6, RBM47, RIPOR2, ROS1, S100A16, SAMHD1, SCARB2, SCN2A, SDC1, SDK1, SELENOO, SEMA3C, SEMA5B, SEMA6A, SESTD1, SGCD, SH3D19, SH3TC2, SHROOM2, SLC13A5, SLC16A7, SLC1A6, SLC20A2, SLC22A23, SLC26A3, SLC2A9, SLC40A1, SLC41A3, SLC46A2, SLC60A1, SLC7A2, SLCO2B1, SLCO4C1, SLCO5A1, SMAD6, SNTB1, SNX18, SOCS2, SORL1, SPIC, SRC, SRD5A3, SSBP2, ST14, STK32C, STON2, STYK1, SULF2, SULT1B1, SYT1, SYT8, TAAR1, TAX1BP3, TBC1D2, TBC1D8, TBX6, TCF12, TECPR1, TENM3, TF, TFEC, TGM4, THBS1, TIAM2, TIMD4, TLR3, TLR5, TMEM171, TNFAIP2, TNFSF15, TNRC18, TOM1, TPK1, TRIM25, TRIM66, TRIO, TSC22D1, TSPAN8, TSPAN9, TTPAL, TYRO3, UGCG, UGT8, VDAC1, WWTR1, XDH, ZNF385B, ZNF618, ZRANB3
